Paper: PMC13746266
Gene lists read by software from the paper's tables and supplementary files (Rummagene). Names were converted to human gene symbols, whatever the organism studied; row order is not kept.

Column: CAM4-15-e72347-s001.docx-0-id
Genes (1514): ZSWIM7, NSUN4, PLCL2, TYSND1, MFAP3L, BTG2, SNX30, NSUN6, SYNGR3, GPER1, COL27A1, CACNA1I, CDC14A, CARM1, EVPL, ERVH48-1, GABPB2, SPNS1, ATP5MK, TMEM62, PIGB, ABAT, PDHB, ST8SIA4, TSPAN5, IRF4, RHOQ, PWP1, TCF20, PTPMT1, SLC7A8, CEP78, ACYP2, CDC25B, SLC60A2, HERPUD1, PLAGL1, CAP1, GLIPR1, SLFN5, PSEN1, UGT2B17, ZNF543, ZNF75A, GATAD2A, SP140L, FAM13A, TMEM263, IQSEC3, ETFDH, GRB10, MARS2, ABITRAM, RTCB, GBP3, MRPL52, ARFGEF2, ISOC1, ADAMTS10, CHMP2B, ZNF485, BOK, SPARC, MAK, SGCA, TPI1, FPR1, RAB2A, TMEM144, FNTB, RPS9, NDUFS2, GINM1, GPR20, MAD2L1BP, SH3RF1, NFATC1, CTPS1, ZNF780A, MRPL20, CD163L1, GGCT, STMN3, NIN, VPS35, EID1, TTC24, NDN, ISM1, RCAN2, ARL17A, IDH3B, DNASE1, FBXL13, INSIG1, SLC12A1, ZNF257, DLEC1, CAMK1D, PLAAT1, NMRK1, C1orf198, MCM6, NDRG1, SARS2, C1orf122, CYB5A, GRM2, DAGLA, B4GALT3, KIF16B, MASTL, PTPRJ, RFC1, TOP6BL, BMPR2, GPR84, VN1R1, GPHN, SLC35D2, PLAC8, ADGRE2, FEZ1, SRP54, HTR3A, CCDC57, ALDH3B1, HYCC2, NCSTN, C6orf62, ENOSF1, TYMP, HAL, TMOD1, DENND4B, CR2, SSR3, ALOX15, PTGR2, DRICH1, ABCC3, IRS1, PLAU, NUDT12, COQ8A, TBC1D14, SCGB1C1, SYNJ1, WDPCP, HM13, HEATR3, CORIN, COBLL1, MT1F, TUBB2A, HIBCH, HBP1, FASTKD5, PSME3IP1, FMN1, PLIN2, MAP3K9, SPATA32, TPGS2, MAT2A, AKAP3, DRC4, ATP11A, POM121C, SLX4IP, PDE7A, VAV3, GET1, LGALS4, ZNF318, ZC3HAV1, TRIM59, SNU13, DDB2, RAB6A, FNBP4, TATDN3, GIPC3, ODC1, ISCA2, TNFSF10, ITPR3, RNF38, JAML, SLC41A3, GTF3C3, MED15, CARMIL1, ABHD15, SLC15A2, SORBS3, MUC20, SEPTIN9, RBM39, CCR1, NAXE, CYP4F22, NHERF4, POMZP3, RFWD3, GSDME, RMI2, FAM167A, NUP43, MAN1A2, IFT56, GRIK1, DHFR2, SIPA1, XKR3, PPP6R3, SEMA4A, MKKS, XRRA1, ZC3H4, CRIP3, CCR2, DPPA3, LPAR5, DISP2, S100Z, RIC8A, SEMA6C, MAGEF1, PSMD13, SPDYE6, NAPB, EPRS1, AURKB, FCHO2, MPHOSPH6, ADAM10, LNPEP, ATP13A4, DDAH2, CDH23, AK9, MAP2K1, ZNF365, G3BP2, CHD3, CASP9, FOXRED1, LIAS, SNAP47, LCA5L, C1R, C9orf78, HCAR1, MCM9, TMX4, CACFD1, SPINK2, HEATR9, RAPGEF1, EIF4A3, ANKRD12, MYO5A, NDUFV3, ADAT2, CCDC167, FAM117B, TYW3, DUS4L, PPP1R16A, GALNT9, L1TD1, BPHL, TRIM11, NUP35, PLVAP, SGCB, GPX3, TYK2, CST7, NSMCE4A, KIAA1328, COMMD7, SLF2, FLCN, ZNF429, DARS1, SERP1, WDR19, HIP1, TCF19, KIF24, MAGOHB, FGF2, CRAT, LBX2, DPY19L2, MARCO, GAPT, SDF4, TOP3A, PNRC1, TIMP3, LAMP3, MRPL1, UBA7, TSLIG3B, CLEC4C, THAP6, MYCBPAP, SCNN1A, DSEL, PLCD1, IQSEC1, ZNF396, ZFP36L1, CSRNP1, FAM53C, TPM4, ADAM17, PXYLP1, CREB5, ZNF595, TRAPPC12, RNASE2, PTPRA, SIGLEC6, HLA-DRB1, CIB2, SRPK2, BORCS8, PCSK5, C12orf75, RBL2, SLK, IDUA, HLA-C, TMEM97, MAP7D1, ATP6V1C1, ALDH8A1, COPG2, SLC18A1, PISD, DNAJC5, RAI14, TNFSF12, PBX2, PIGV, POGLUT3, TUBA1C, LAMC1, KPNA3, CNOT3, MAPK1, NLRP12, NUMBL, PHKB, FSIP1, C20orf204, H6PD, TUBB6, CCR5, SUMF2, MEPCE, RASSF4, DBNDD1, GNAS, ZNF550, ANXA5, PHETA2, TMEM245, SKIL, GTF2H1, H2BC11, HAUS4, ASXL1, HINFP, NIPAL1, ADISSP, STX10, DUSP12, SCN2B, PTH2R, LOXL2, MCEE, PDCD4, TIMD4, SF3B1, LRP3, MPZL2, ZNF565, MRPS25, EIF5, TPCN2, SCAPER, OGFOD1, TMEM243, LDHA, PNPLA8, TMEM163, SPATA20, NUDT14, HOMER2, OAT, ZRANB1, LMF2, MFGE8, CEP104, ZNF641, IK, LRRC8D, ZNF154, LRFN4, GPATCH4, CTLA4, CLEC4D, ACOT4, SDSL, ZNF638, C4A, REEP1, TONSL, VTA1, CD36, ROBO3, MEX3C, THYN1, CDKN2B, UBR2, SLC4A2, NR2F6, SLC2A11, FASN, CLEC2A, SKA2, ZNF385D, ING1, CLN8, HSD17B7, ZNF470, CLK4, ETV7, RBM23, TSPAN33, TRIM6, ASTN2, UNC13D, TMEM59, NIPSNAP2, KCNJ10, SERPINB6, CHMP1A, HFE, CEP120, RPL8, ZCWPW1, TRAPPC2L, LRRC23, RTN4, CCDC28A, TP53I13, SOX8, GLRX, RAB21, OSBPL6, POLR3K, CD59, SMG5, MED31, GALK2, COL11A2, GLTP, ATP10A, LONP2, ORAI2, PRSS16, BLK, SIRAL2, EEF2KMT, ZMAT3, UQCRH, STAM2, EXT1, PCED1A, UPF3A, CYP1B1, ARFGAP2, ZBTB25, SIDT2, IDNK, KCNA6, AAR2, ZNF608, KLHDC8B, RWDD3, CHPT1, DNAI3, ATP6V0B, ATP6V1G2, KIAA0586, PYHIN1, ZBTB38, ITFG1, SULT2B1, MTHFD1L, TMEM92, FAM86B1, SLC35A1, EIF4G3, PFKFB4, UBE2Z, TIMM22, PLEKHG3, AGAP4, DRG2, MRPL10, LILRA3, PROC, SIK3, POLR3B, PADI2, PPARG, ALDH2, NAXD, CYREN, ETNK1, PANX2, PHOSPHO1, ST3GAL5, CPNE1, DOC2B, MAPKAPK3, NUDT7, MRPL39, SNAPC1, SPATA7, ANGEL1, TEC, DNAAF11, CALML4, SLC41A1, STOM, GNB1L, FCRL5, CMTR2, BBS2, EIF6, UBR3, FANCD2, RABEP1, KAT8, ARF4, IMMP2L, ITIH2, FXYD2, RASA1, SESTD1, FAM234A, ZNF516, TNFRSF9, PRKRIP1, OXLD1, MMP17, UBQLNL, PUS3, CLSTN3, ATRIP, LSS, RAB20, CDHR3, ELK4, IL27RA, CHD1L, TAGLN, ZNF239, DOK4, CGGBP1, DALRD3, POLR2L, CNGA1, MAP2K5, GAA, CCR9, CYP21A2, ANKRD10, B3GNT8, AVEN, NIPSNAP1, NAA38, NUBP2, STEAP4, MRPL19, SOX12, DEPTOR, NR1D1, ARHGAP27, ARF3, HTATIP2, CFAP97, PCNX4, VPREB1, ENO4, NSUN2, CPOX, AGAP3, IREB2, TBCD, SLC10A7, ZNF354A, SEC14L5, DPYSL4, LTA4H, SPATA2L, HAPLN3, LIPC, PRDM11, VAMP8, AGER, TCTN1, ZNF320, RUVBL1, CLDN5, SPATA18, MFF, BBS4, MTHFS, SEMA4B, GNAQ, NOL8, OGFRL1, ZFYVE28, C1GALT1, PMF1, ADAM15, RNF34, TMEM63C, PCGF3, RING1, KYNU, S100A11, PTBP2, HEXB, TMBIM1, RPS6KA4, VANGL1, USF1, DHX34, DNAAF1, C8orf33, PRMT2IP, UNC5B, PDSS2, HSD17B13, TRIM68, ICA1L, PTGIR, VWF, ESR1, ZNF683, SRRD, NFXL1, TENM4, SLFN12L, SERF2, TRMT61B, BNIPL, ZBED2, PAX8, TCEA2, SHISA2, C1QTNF6, HIF1A, SLC25A29, MAP3K1, IGSF23, ENTPD2, RUNDC3A, RBAK, DNAJB12, S100A10, PDCD1, MLKL, GNB3, GRN, SRXN1, PMVK, F2RL1, SLC60A1, HLA-DQA2, RTL6, FLT1, RHBDD3, GUCY1A1, SLC22A17, DMXL2, DDOST, ZNF605, RELT, ARHGAP31, TOPORS, GABARAPL2, DPCD, DAB2, BASP1, ERGIC2, CWF19L2, TNFRSF18, RNF44, MINAR1, RNASEH2B, MOGS, TMEM184B, SDCBP2, ACSF3, ANKRD6, ANKLE2, MMP24, SH3PXD2A, SLC49A3, ZNF738, DHRS7, TSHZ3, RYR2, RPL27A, SLC25A32, RPL14, MCM3AP, ITPRIP, TYW1, LRRC2, BACE2, PPP2R1A, TSEN34, SLC67A2, FBXO31, NOMO3, CAPG, TRPS1, APOBEC3A, TRIB3, DCLK2, DYNLT5, ECHDC3, OXER1, VSIR, PLA2G6, ALKBH5, NUFIP2, JARID2, DXO, ARID1A, IFFO2, LNPK, CHCHD7, FOXN2, IFIT2, TRIM66, SS18L1, JUP, SPIRE2, LIPT1, SPINT2, ADAM19, UBOX5, TMBIM6, EIF4E2, ITGAV, HELLS, NBL1, PTPN12, GOLIM4, MAL, UBA52, ZNFX1, PCSK4, MT1X, PODXL, F13A1, MTNAP1, CD96, CD37, CRB2, SEMA6A, CDC42SE1, CD1E, CAPZA2, LSM14A, CCDC124, SNRPC, ACAA1, CCDC117, ZDHHC4, CDKN2AIP, TDP2, HOXB4, TCN2, RALBP1, HMOX1, RNASE3, LIAT1, NEMP2, POLR2H, TMC4, RSPH10B, CIMAP1B, SLC9A1, SGPL1, FNIP2, EMC2, ETV5, LDLRAD4, CREG1, SLC25A16, SUPT5H, MMP24OS, GZMM, FANCE, FAM89A, ZNF26, ATP8A2, SEPTIN4, LRRC69, STK32B, RSBN1L, HHEX, FAM177A1, NUMB, TSPOAP1, MYDGF, SUSD3, EIF2AK1, GPRIN1, GSTM2, CLCN1, MYOM1, ITM2C, LRFN1, TOMM5, ANKRD26, SH2D1B, IP6K2, PON2, CPT1B, TAF1C, GKAP1, SPDL1, GPD2, SH3YL1, IFRD1, SLC37A2, ZNF697, NUTM2E, BEGAIN, FCGR2C, ARRDC2, ACO1, PLEKHH2, IRF2, LPIN2, SYPL1, GRAMD1A, CLEC2B, EPHA4, TRIM32, SLC67A1, N4BP2L2, CDCA7L, SPRING1, RTKN2, HLA-DQA1, ZFP90, GPR17, CHD9, ZDHHC20, ARPC4, TEP1, LFNG, FLT3, SCCPDH, FDFT1, SCAMP2, MAN2C1, RPA1, RBSN, SEPHS2, PARP15, ASB8, LRIG2, RASA4B, SCD, RABGGTB, RIPOR2, LDHD, AP2S1, ICAM3, PIGT, GOLM1, HACD3, ARHGAP11A, ASNS, HAUS1, MYC, TTC12, LPAR2, SCAND1, SPON2, PTP4A3, NUCKS1, UTP11, CEP192, ERFE, HLA-DRB5, GPRC5C, GLS, CAPN3, SLFN13, LIMS2, COPA, RIOX2, FANK1, BDH2, CARHSP1, TBC1D16, LARGE2, RBP7, PNLDC1, KIAA0232, VPS8, MAN2A1, MCOLN1, PAQR8, MLLT11, SPDYE2, PPP3CC, MYH11, RAB27B, PRELID1, ANKRD42, MMUT, MAX, PARVB, DEF8, RAB11FIP4, ADHFE1, ZCRB1, HSPBAP1, SLC26A8, SCFD1, ROCK2, ZNF613, CD4, SERPINF2, PRNP, IVD, ZNF707, ANKMY1, IFIT1, SLC8A1, POLR1F, RAB29, DDX5, AHCTF1, ATP6V1E1, CRYBG2, DOCK10, FCRLA, GOLGA1, CACNG6, BORA, UNC119B, TOR1B, YIPF1, FOXO3B, P2RY14, SLC25A34, ZNF627, NAV1, EIF4EBP2, TRPC4AP, MVB12B, ABHD12, AIF1L, LCN2, BRD1, PPP2R5A, PFN1, IL24, RAB14, PI4KA, AP1S1, HKDC1, PIM3, CTNNBIP1, ZNF835, PPP1R13B, EPHA1, GUF1, JMJD4, PPOX, POLL, C19orf47, ASNSD1, CYTL1, MAP3K4, GP6, TICAM1, DNAJC17, PRR11, CENPQ, GNG8, DGCR6, MTHFD2, MOV10, CCNE1, ZNF668, TMEM18, SNRPA, PAQR6, SPTBN1, RHOU, SLC75A1, ARL16, REX1BD, NDUFB10, FXYD5, ATP5MC3, SCAP, NLRC3, SLC31A1, TP53I3, HADH, MRPL58, GBP4, TNFSF13B, TNPO3, LILRA5, PTGR1, ATG4C, LRRC1, WDR43, PRR14, FEZ2, FAH, PFKP, UBAC2, NBN, ARHGEF19, ZNF28, PFDN1, BCKDK, GOT2, USP44, ADO, MAP1LC3B, FHL3, STMN1, TBC1D5, GSTM1, EEF1AKMT2, RBM25, MFHAS1, ITK, IL17RB, TMEM106C, RILPL2, GABBR1, STAMBPL1, MRPL43, ACTN1, PKP4, MYEF2, TMEM87A, MYO15B, LRCH1, WASHC4, TRIM37, CHFR, SLC35D3, ZNF701, ARPC1B, ASB6, APOBEC3D, DAAM1, NAPG, SECISBP2L, PPIG, VRK3, FAM114A2, CTR9, FRA10AC1, MSH4, ERC1, DDX56, ZNF93, JKAMP, VPS35L, LPCAT3, CLIP4, ECSIT, VCAN, A2M, SPSB2, SMG8, HOXB3, HACD1, CHD7, GGPS1, GCC2, THEM4, BCL7B, LEMD2, CCDC32, SPG7, PGLS, EVI5L, PIWIL4, ZFP1, AKR1C2, AAGAB, ARHGAP5, NOTCH4, STYXL1, RSPH3, NFKBIA, SP100, KNTC1, C4BPB, EFCAB8, GMIP, IFIT3, CCL3L1, COMMD10, MRPS21, HSD3B7, KHK, ZNF544, GSN, ACBD3, ADAT1, NAA16, MTMR12, SACK1A, SPC24, OLIG1, IQCB1, NEIL2, RAPGEF2, SLA, NRIP3, RGS14, MED23, GOLGA8O, TTC33, SQOR, LILRA6, SIK2, KBTBD2, CLDN7, PROSER2, NOP56, ZNF175, CNOT12, ATP7B, ADCK2, TYMS, CAPS, CPEB4, SAMM50, JAZF1, DGKQ, HLA-DOA, FKRP, FYCO1, FES, EHMT1, TMX2, C15orf40, BTN3A2, PCGF6, EID3, MRPL48, ARHGAP1, MS4A6A, EOGT, EIF3G, C12orf76, SSU72, CASP10, GSTZ1, TBC1D9B, NOP14, RCVRN, INTS8, SMIM26, FAM241B, NFKB1, NFRKB, RTN1, SLC45A3, SUPT4H1, MTO1, APOBEC3H, ITPR2, UBE2Q2, GLMP, PBXIP1, DRC8, CLEC18A, EPAS1, OLAH, BMERB1, WDR83OS, CKS2, ACP6, NCOA6, ANAPC7, LY6G5C, ST6GALNAC3, ATP6V1E2, SIRT3, SLC20A1, EIPR1, RGS6, CREB1, ZNF71, SYNGR2, FPR2, SAMD10, NCF1, SERAC1, AKT1, MADD, ESR2, SIGLEC7, OAF, APMAP, SLC25A37, COX19, FGD2, VCF1, PDCD5, ATP5MJ, S100PBP, KBTBD11, TNFAIP8, GOLT1B, LILRB3, NUP160, WDSUB1, DNASE2, PKD1L1, CTC1, ASAP1, PSD3, MMRN1, IGFBP4, ISCU, MYO7B, PMS1, CEP250, CA4, FCER1G, MIOS, GPR141, ZDHHC18, SHKBP1, NDST2, ELMO1, AKIP1, SMCO4, FLACC1, CCDC88A, DCTN5, SAXO6, TRIM73, CXCR1, FBXO28, SH3BP5, SNCA, ARL6IP1, DCAF4, MAP1LC3A, C1RL, ITGA2, TMX1, RPS6KC1, SKP2, ATP1B1, GRAP2, CASP8, POGK, CTSK, UROS, SLC25A27, CC2D1B, IRAG1, ACAT1, SAV1, EBAG9, NDC80, CWC25, CYRIA, LRRC8C, KXD1, GRAMD4, HYCC1, PM20D2, C19orf44, OBI1, COL17A1, OSBPL7, DTWD2, CSGALNACT2, SLC24A5, NSMCE2, KLHL23, RFXANK, DDX55, CHI3L2, AFAP1L2, PHACTR2, PPIE, FAM174A, BCL10, TOX2, MPP7, SERPINA1, NEFL, PRKCH, CRIM1, ATXN3, POC5, KNOP1, CABIN1, DNMT1, SIGLEC12, LRATD2, CMC2, CTSS, ZNF236, KCTD20, INO80C, IL6R, NME3, LYRM7, CAPN11, EPHB1, RPL13, RGP1, PUM3, SHTN1, CCNT2, SIRT4, ZFYVE19, ZNF85, CBX7, TAGAP, AOAH, SHMT1, INTS6, KLHL20, C15orf61, SIGLEC16, ARC, SIRPG, PSD4, DYNLT2B, USP3, SPATA33, STK33, BTN2A2, TMEM79, ABCA5, TEAD2, BUD23, RSL24D1, PDGFB, FBXO7, COL26A1, ANKH, HSPA1L, SVIP, HOMEZ, HDAC11, SLC35E3, KCTD2, CHRNB1, ZKSCAN5, MYO1D, SNX25, JADE1, EAF2, EEPD1, CYB5D1, HOXA9, PEX11G, VRK1, LMO4, HBQ1, PRMT6, PLEKHO2, NRDC, NOXA1, GZMB, FAM53B, CADM1, MOCOS, DTD1, UQCC1, SENP7, MRE11, MTFR1, KLF12, SIPA1L2, DUT, DNA2, COL5A2, ZNF713, CAMK2D, ZSCAN30, FBRSL1, RRP1, SMIM14, ADD1, ZNF682, WNT3, GASK1B, TXNRD1, ZNF584, LY75, SLC26A11, LRRC14, CACNA1H, PRPF6, ST8SIA1, TTC28, UGDH, ZC3H3, CLPTM1L, DSCAML1, SCN9A, PAK1, CPNE5, FAM53A, ZNF660, ETFA, DCAF13, B3GALT6, C4B, FCMR, PGM2, MRPL27, NVL, RRM2B, RAD51C, TOGARAM2, PPP1CB, ZMPSTE24, STK24, SERINC3, NTAQ1, PM20D1, PDK1, SNAI3, DEAF1, CCRL2, ZNF197, CAMK1, MYL12A, DISP1, CNTROB, FAM20A, GADD45B, FN1, CCR3, BRK1, TPSB2, EPB41L5, SCNN1D, NLGN2, CLEC4F, RAB3IL1, OLIG2, FAM131B, ZNF816, POLE4, CPVL, NDUFC2, TMEM185B, KLHL7, ABCF1, MAP3K2, IRF2BPL, SPATA24, LRRC46, PROSER1, TSKS, SULT1B1, SLC5A6, TRIM69, CCHCR1, LAMA5, SSH1, CDA, WASHC3, SIMC1, OTUD6B, TMEM273, PIK3C2B, CALM1, RIPK2, CARS2, PDXK

Column: CAM4-15-e72347-s002.docx-0-Gene_Symbol
Genes (486): GALK1, HK2, ACAN, UGP2, PTEN, SERPINE1, CHST3, TKFC, GPC3, FH, ABCB1, G6PD, NT5E, GALM, PIKFYVE, B4GALT7, ARSA, SNCA, LAMP2, CALM3, GAMT, PEX16, AKR1A1, VPS33B, DDC, BMP1, SMN1, MMP9, PHYH, F3, PRKACA, PHKG2, FGF23, ACADS, PPARG, TP53, TRAPPC2L, FGFR1, PPT1, L2HGDH, HP, GSR, TIMP1, CHIT1, PRNP, EEF1A2, B3GAT3, SERPINF1, TTR, ACY1, CFTR, LDLR, SIRT1, IGF2R, QDPR, VLDLR, MTOR, HYAL2, TALDO1, CTSF, PEX26, IL10, PEX1, GSK3B, G6PC1, PLCB4, PCK1, BTD, MAPT, PEX10, SMN2, ETFDH, ACE, SMPD1, HAS3, LIPA, RARS1, AKT1, XYLT2, NDST1, PIGN, GALE, GCKR, MAN1B1, PLAT, B4GALT1, BMP6, FUT2, BRCA1, PGK1, MOCS1, LCAT, B3GALT6, PHGDH, CP, MANBA, GGT1, IL6, HEXB, GBE1, SLC2A2, GCDH, CLN6, F10, IL1A, CD36, LMBRD1, NPC1, GSTP1, AHSG, PEX5, SLC9A1, MTTP, SLC35A3, NGLY1, SOD1, SLC2A9, HTT, ALDOA, IAPP, MECP2, MGAM, ODC1, PGAM2, PDX1, B4GAT1, GPX1, NPC2, GFPT1, MMP1, BGN, TNFSF11, EXTL3, APRT, GALNS, BMP2, TNFAIP6, NAGLU, TPI1, GAPDH, ATM, GNPTG, KNG1, F2, TTN, HMGCR, ALB, ETFB, LTF, COX5A, ATP13A2, EBP, PTPRC, HMOX1, CHAT, UGT1A1, CEL, NAGA, GNE, GUSB, CLN3, ANGPTL4, NDUFA12, UGT1A4, ELN, SUOX, SUMF1, LEP, GYS1, THBD, AAAS, APOA5, RPE65, ADSL, LARGE1, PKLR, SDHA, DYM, SERPIND1, TYMP, GPT, FIG4, GM2A, F9, EDN1, ALG12, CALM1, PCK2, PRODH, ARSK, LIPC, NR1H2, POMC, B2M, PYGL, NEUROD1, IGFBP1, DPYD, FOLR1, EIF2AK3, GPI, FBN1, SLC25A15, INS, ACTB, COG7, THBS1, CETP, GLDC, SCN1A, DPP4, FGFR2, GCK, MFSD8, UGT1A9, CXCL8, IL18, KCTD7, PLA2G4A, AKR1B1, PEX12, AHCY, LOX, HAMP, CFH, CASR, PEX13, CTSC, PHKA2, POMT1, TRAP1, DPAGT1, ATP5F1A, IGF1R, GNAS, LAMA2, IDS, PSAP, PRL, DNM1L, INSR, SLC35A2, PIGL, PAH, SHPK, FGFR3, IGF2, TLR4, APOA4, COMMD1, CRH, FADS1, PFKM, AGA, GALT, VCAN, UGT1A6, SMAD2, SCARB1, CST3, CLN8, TNXB, PTGS2, GYG1, CBS, APOC3, COL1A1, CTSB, BPGM, GLYCTK, VEGFA, FAM20B, C1QBP, XYLT1, PLA2G2A, HAS2, SDC1, MMP2, PEX3, FABP4, TFEB, SERPINC1, CTNS, STS, HRAS, SLC46A1, ST3GAL3, TH, RAI1, DPM3, SLC2A1, EXTL2, POMGNT2, PRKN, GLB1, PIGO, ABCC8, NAGS, PTH, FLNA, SLC35C1, DMD, TAT, FBP1, TKT, DHCR7, ETFA, HIF1A, ZMPSTE24, MYC, TPP1, HGSNAT, AGRN, FGF2, ESCO2, ARG1, IGFBP3, ESR1, PC, TSC2, GNPTAB, DCN, SGSH, CTSD, CCL3, SLC37A4, GC, GLA, PHKA1, COL2A1, GAA, MOCS2, PRKAA2, FUCA1, ALDH9A1, AKT2, BRAF, SLC26A1, G6PC3, NHLRC1, NEU1, OTC, AGL, GCG, PIK3CA, SLC35D1, APOC2, CEP290, PKM, UGDH, EPM2A, TF, POMGNT1, SLC17A5, HAS1, GYS2, KHK, EXT2, PPARA, VTN, DCXR, ALDH5A1, APP, SLC26A11, LYST, MAN2B1, SI, BPNT2, VCP, TGFB1, C3, TNFRSF11B, APOA1, SLC25A19, EXT1, CYC1, ASAH1, ADA, HK1, MAPK1, IFNG, SPG11, UGCG, CRP, SPAM1, DMGDH, CTSA, MB, BGLAP, COQ8A, CHST6, GANAB, SLC26A2, SELP, NUS1, PIK3C2A, PNP, RPIA, PXYLP1, CD44, CLN5, APOB, APOC1, SCARB2, IL1B, TSHR, SLC26A4, UGT2B7, SERPINA1, PEPD, CTSK, ARSB, RRM2B, APOE, MTHFR, PRPS1, HSPG2, AMT, TCF7L2, ALPL, DAO, CYCS, PIK3CG, CHST14, PEX6, KRAS, EGF, ALDH1A1, HAAO, PHKB, CRAT, GALC, ENPP1, IDUA, B3GAT1, INPPL1, SPP1, PMM2, MLXIPL, GNS, CTNNB1, ENO3, FADS2, TFRC, CS, FMR1, SLC2A4, CSGALNACT1, MCOLN1, ASPA, UMOD, XDH, IGF1, EPO, NR3C1, VPS33A, VPS16, GFAP, CHSY1, LPL, MAPK3, BCHE, ARSH, HEXA, PGM1, PHKG1, MPDU1, CCL2, CAT, PYGM, IKBKB, ALDOB, HYAL1, GBA1, ALDH7A1, DNAJC5, ANTXR2, MOGS, ABCD4, ARSG, CD40LG, CAV1, MPO, STAT3, TNF, LRP1
